Paper: PMC5440605
Source: Rummagene, which extracts columns of genes from supplementary tables. Genes are given as human symbols even where the study used another organism, and not in the table's order.

Column: mmc1.docx-2-Gene
Caption: Supplementary material
Genes (44): ABCA4 ACTR6 AKAP8 AMZ2 APP BACH1 C17orf58 C1orf116 C22orf39 CBLN4 CCND1 CFAP58 COPZ1 CREBL2 EXD2 FBXO15 FEN1 FGF14 FYN GAPDH GATA6 GUSB ID1 LIN52 MED16 MLEC MPV17 NDUFS8 NGB OR11H6 OR4C11 OR4K5 PCBP2 SAA1 SETD4 SEZ6 SIAH1 SLC6A4 SP1 TMEM116 TNFRSF19 ZNF17 ZNF664 ZSWIM1

Column: mmc1.docx-2-Gene_1
Caption: Supplementary material
Genes (43): APOL5 BRSK2 CABCOCO1 CADM3 CD1E CD40 CDKN2A CLIC6 DDX10 DGKZ DHX34 DPF3 FAM174B FAR1 FGF14 GNAS GNG4 GON7 HLA-C HSF5 IFNK INTS7 LAMA5 LTBR MRPL16 MTNR1B NGFR OAS1 OR5D18 PALB2 PCNA PRRC1 PSMD11 RNF43 SLC39A6 TMEM109 TMEM61 TOP2A TRIM13 VMP1 VN1R4 WWC2 ZNF420
